Paper: PMC11299433
Gene lists read by software from the paper's tables and supplementary files (Rummagene). Names were converted to human gene symbols, whatever the organism studied; row order is not kept.

Column: DataSheet1.xlsx-s_table2-Unnamed_2
Genes (80): IL7 FGF5 CXCL8 TNFSF14 IL10 HGF S100A12 AXIN1 CXCL6 IL1A TNFSF10 TNF CCL23 IL2RB LIF CXCL9 CSF1 IL6 FGF19 SULT1A1 IFNG IL10RA TNFSF12 CDCP1 TNFRSF11B CXCL1 IL15RA TNFSF11 NGF CCL25 IL18 IL5 TGFA CD40LG IL17A TNFRSF9 CD5 FGF23 CD6 GDNF OSM CCL3 DNER CX3CL1 MMP10 CCL28 VEGFA IL4 CXCL11 ARTN CCL2 TSLP IL17C IL20RA IL10RB ADA SLAMF1 MMP1 CCL4 KITLG CXCL10 CCL7 STAMBP IL18R1 FGF21 CASP8 CCL19 IL13 EIF4EBP1 LTA IL22RA1 IL24 IL2 CCL20 IL12B CXCL5 IL33 IL20 CD274 FLT3LG
